Paper: PMC7498972
Gene lists read by software from the paper's tables and supplementary files (Rummagene). Names were converted to human gene symbols, whatever the organism studied; row order is not kept.

Column: Supplementry_information.docx-0-Gene
Caption: Supplementry_information – Supplemental material for Engineering 3D degradable, pliable scaffolds toward adipose tissue regeneration; optimized printability, simulations and surface modification  Click here for additional data file
Genes (5): CEBPA, GAPDH, LPL, PPARG, ADIPOQ
